Paper: PMC7216582
Gene lists read by software from the paper's tables and supplementary files (Rummagene). Names were converted to human gene symbols, whatever the organism studied; row order is not kept.

Column: fcimb-10-00196.nxml--Gene
Caption: the primers were synthesized by Tsingke (Wuhan, China), and the sequences are listed in **Table 1**  The primer sequence for RT-PCRGAPDHNLRP3GSDMDCaspase-1IL-1βIL-18NOD2VSIG4
Genes (6): NOD2 IL18 GAPDH GSDMD NLRP3 VSIG4
